Source: Rummagene, which extracts columns of genes from supplementary tables. Genes are given as human symbols even where the study used another organism, and not in the table's order.

Genes (1232): ABCA5, ABCB1, ABCC5, ABCF1, ABHD5, ABHD8, ACAA2, ACADM, ACO1, ACSL1, ACSL5, ACTN1, ACVR1B, ADA, ADAR, ADARB2, ADD3, ADK, ADPGK, ADRB2, AEBP2, AFG3L2, AGA, AGPAT2, AGTPBP1, AHCYL1, AKR1B1, AKR1C4, AKR7A2, ALCAM, ALDH18A1, ALDH3A2, ALDH9A1, ALDOC, ALG9, ALKBH5, ALPK1, ALPL, ANK3, ANKRD9, ANPEP, ANXA11, ANXA2, AP1B1, AP1S1, AP2A2, AP2B1, AP2M1, AP4M1, APBA2, APOBEC3F, APOBEC3G, AQP10, ARF3, ARFGEF1, ARHGAP11A, ARHGAP17, ARHGAP21, ARHGAP26, ARHGAP9, ARHGEF11, ARHGEF18, ARHGEF3, ARID1A, ARL1, ARL16, ARMC6, ARRB2, ASCC1, ASGR2, ASPH, ASTE1, ATF1, ATF5, ATG10, ATG16L2, ATG9A, ATP11B, ATP1B1, ATP6V0A1, ATP6V0B, ATP6V0E1, ATP6V1C1, ATP8B2, ATXN10, AUTS2, AVEN, AXIN2, B3GNT5, BASP1, BAZ1A, BAZ2B, BCAP29, BCAS4, BCL10, BCL2A1, BCL7B, BCL9, BICD2, BLCAP, BLVRA, BMP6, BNIP2, BRD2, BRD7, BRD9, BRI3, BSG, BST1, BTBD1, BTBD10, BTBD6, BTBD7, C1QC, C3, CAB39, CACNA1E, CACNA2D2, CACNB3, CACYBP, CALM1, CAMK2D, CAMTA2, CANT1, CANX, CAPN12, CAPZA2, CARD11, CBL, CBLB, CBLL1, CBS, CBX6, CBY1, CCDC57, CCL28, CCNC, CCND1, CCPG1, CCR7, CCT4, CD160, CD1E, CD200R1, CD247, CD300A, CD3D, CD3G, CD59, CD6, CD69, CD7, CD81, CD83, CD86, CD8A, CD96, CDA, CDC16, CDC34, CDC37, CDC42SE1, CDC50B, CDIPT, CDK9, CDKN1B, CDKN2B, CDKN2D, CDS2, CDV3, CENPB, CEP63, CETP, CFL1, CHD4, CHD7, CHN1, CHRNA10, CIAO1, CIB1, CKAP2, CKAP4, CLCN3, CLDND2, CLEC1A, CLEC4D, CLIC3, CLIC4, CLIP2, CLK4, CLN6, CLTB, CNDP2, CNIH2, CNN3, CNOT2, CNOT3, COL9A2, COLQ, COMT, COPA, COPE, COPS6, COPS7A, COPS8, CORO1C, CORO7, COTL1, COX10, CPA3, CPNE5, CRAT, CRBN, CREB5, CRLF3, CRTAP, CRTC2, CRYZ, CSE1L, CSF1R, CSF3R, CSNK1E, CTDP1, CTH, CTLA4, CTSD, CTSK, CTSO, CTSW, CUL1, CWF19L1, CX3CR1, CXCR4, CXCR6, CXXC5, CYB5R1, CYB5R2, CYB5R4, CYBA, CYFIP2, CYP27A1, CYP4F3, CYTL1, DAAM1, DAP, DAPK1, DBR1, DCK, DCP2, DCTN2, DCTN4, DDHD2, DDIT4, DDX19B, DENND3, DENR, DET1, DEXI, DFFA, DGAT1, DGCR2, DHRS3, DHTKD1, DHX15, DIP2B, DISP1, DMAP1, DNAJA3, DNAJC3, DNAJC5, DNAJC8, DNM2, DNM3, DNMT1, DNTT, DOCK2, DOCK8, DOCK9, DPP7, DPYSL2, DPYSL4, DSC2, DTWD2, DUSP10, DUSP19, DYNC1I2, DYNLL2, DYRK2, E2F3, EAF2, ECHDC2, ECSIT, EDEM1, EDEM3, EEF1A1, EHD1, EI24, EID3, EIF2AK4, EIF4EBP2, EIF4H, ELK4, ELOF1, ELP3, EMP1, ENO1, ENPP4, ENPP5, ENSA, ENTPD1, EOMES, EPHB1, EPHX2, ERCC1, ERCC5, ERGIC2, ETS1, EVI5L, EVL, EXOC1, EXOC6, EXOSC1, EXOSC10, EXOSC2, EXOSC6, F13A1, F2RL3, FAM111A, FAM3B, FAM3C, FAM43A, FAM8A1, FANCE, FASLG, FASN, FASTKD3, FBL, FBLN5, FBXO21, FBXO3, FBXO32, FBXO38, FCAR, FCHO1, FCHO2, FCRL3, FEM1C, FEZ1, FHOD1, FIS1, FKBP11, FLII, FLOT1, FNDC3A, FOLR3, FRY, FSTL4, FUCA2, FURIN, FYN, GAA, GALNT12, GALNT3, GALNT6, GALT, GAPVD1, GATA3, GBA2, GCA, GCH1, GEMIN4, GFOD1, GFRA2, GGA1, GGT1, GHITM, GIMAP1, GIMAP4, GIMAP6, GLCCI1, GLG1, GLO1, GLRX5, GLUD1, GM2A, GMCL1, GMDS, GMIP, GMPR2, GNA13, GNAI3, GNB2, GNB4, GNG11, GNLY, GNMT, GNPDA1, GNPDA2, GOLGA1, GORASP1, GORASP2, GP6, GPBP1, GPR162, GPR18, GPR68, GRINA, GRK6, GTF2H3, GTF3C5, GTPBP3, GTPBP4, GZMA, GZMB, GZMH, GZMK, GZMM, HAL, HARS2, HBZ, HEATR1, HECTD1, HECW2, HERC4, HGD, HIBADH, HIC2, HIF1AN, HIGD2A, HLA-DMA, HLA-DMB, HLA-DPA1, HLA-DPB1, HLA-DQA1, HLA-DQA2, HLA-DQB1, HLA-DRA, HLA-F, HMG20A, HMGN1, HMGN4, HOXB2, HOXB4, HOXC4, HPS3, HPS6, HSD17B12, HSD3B7, HSDL2, HSF2, HSPA5, HTATIP2, ICA1, ICAM2, ICMT, ICOS, ID2, IDH3B, IDI1, IER5, IFRD1, IFT38, IGF2BP3, IGSF6, IK, IKBKB, IKZF3, IL12RB1, IL21R, IL23R, IL2RA, IL2RB, IL32, IL4R, ING2, ING3, INPP4B, INPP5A, INVS, IQCK, IQSEC1, IRAK2, ITCH, ITGAX, ITGB3, ITGB7, ITPK1, ITPR3, IVNS1ABP, JAK2, KBTBD3, KBTBD7, KCNA3, KCNE3, KCNJ15, KCNK6, KCTD2, KIAA0513, KIAA0753, KIDINS220, KIF1B, KIF27, KIF5C, KIFAP3, KLF10, KLHDC8B, KLHL22, KLHL3, KLRB1, KLRD1, KLRF1, KLRG1, KPNA4, KPNA6, KRIT1, LAG3, LAIR2, LAPTM5, LAT2, LBH, LBR, LCMT1, LDHA, LDLRAP1, LEFTY1, LEMD2, LETMD1, LFNG, LGR6, LHFPL2, LILRA5, LIMS2, LIN7A, LIPT1, LITAF, LLGL1, LOXL4, LPGAT1, LPIN1, LPXN, LRFN3, LRIG1, LRRC8A, LRRFIP1, LRRK2, LSM10, LSM2, LSP1, LST1, LTA, LTB, LUZP1, LY9, LY96, LYAR, LYPLA2, LYST, M6PR, MAF1, MAFF, MAK, MAN1C1, MAN2A2, MAN2B1, MAN2B2, MAP1LC3A, MAP1LC3B, MAP2K4, MAP3K11, MAP3K12, MAP3K2, MAP3K8, MAP4K4, MAPK7, MAPK8IP1, MAPKAPK2, MAPRE1, MARK2, MAT2B, MATK, MBD6, MBNL1, MBOAT1, MBOAT2, MCM3, MCOLN1, MCOLN2, MCPH1, MEFV, MEGF9, METTL9, MFGE8, MFN2, MGAM, MGAT2, MGRN1, MICAL1, MICAL2, MIF4GD, MKLN1, MKNK1, MKRN3, MLF2, MMD, MOAP1, MOCS2, MON1B, MRPL19, MRPL37, MRPS30, MRPS6, MS4A2, MS4A7, MSH3, MTA2, MTF1, MTFMT, MTMR3, MTMR4, MTO1, MTPN, MTSS1, MVP, MXD1, MYO1E, MYO1F, MYO5A, MYO9B, NAALADL1, NARF, NAT10, NBN, NBPF3, NCALD, NCF2, NCK1, NCOA7, NCR1, NDEL1, NDRG1, NDST2, NDUFA12, NEDD1, NELL2, NEU1, NFE2L2, NFE2L3, NFIB, NFKB1, NFKBIE, NFRKB, NFYA, NIN, NIP7, NIPSNAP1, NKG7, NLRP1, NME7, NMUR1, NOL8, NPC1, NPL, NPLOC4, NR1H3, NRBP1, NRGN, NSUN4, NT5C, NT5C2, NT5M, NUCB1, NUMB, NUP107, NUP214, NUP35, NUP54, NUP62, NUP88, NXT1, OCIAD2, ODC1, OGFR, OGG1, OPN3, OS9, OSBPL11, OSBPL2, OSBPL5, OSBPL8, OSCAR, P2RX1, PACSIN1, PAFAH2, PAICS, PAK1, PAK4, PAN3, PANX2, PAPOLA, PARG, PARP1, PARP6, PARVB, PARVG, PAXIP1, PCCA, PCMTD1, PCNP, PCTP, PDCD6, PDE5A, PDE8A, PDE9A, PDGFA, PDHB, PDLIM7, PDZD8, PEA15, PELI2, PEPD, PEX16, PEX5, PEX7, PFKFB2, PFKFB3, PGD, PGS1, PHACTR2, PHACTR4, PHC2, PHF11, PHF2, PHF20L1, PHF21A, PHIP, PHTF1, PIGC, PIK3R1, PILRA, PINK1, PIP5K1B, PJA2, PLAA, PLAC8, PLAU, PLCB2, PLCH2, PLD3, PLEKHA3, PLEKHO1, PLXDC2, PMM1, PMM2, PMPCB, PNPLA8, PNPO, PODN, POGK, POLA2, POLE3, POLM, POLR2A, POM121, PPARG, PPFIA1, PPIA, PPIF, PPIG, PPIL2, PPIL3, PPM1G, PPM1M, PPP1R16B, PPP1R3D, PPP2R2B, PPP2R5A, PPP2R5E, PPP3R1, PPP4R1, PRAM1, PRCP, PRDM4, PRDX3, PRDX5, PREX1, PRKCH, PRKCQ, PRKD2, PRMT5, PRNP, PROS1, PRPF4, PRPSAP1, PRR13, PSENEN, PSMB7, PSMD13, PSPC1, PTCD2, PTGDR, PTGDS, PTGER2, PTGFRN, PTGS1, PTK2B, PTP4A1, PTPN4, PTPRCAP, PTPRE, PTPRM, PUM1, PURB, PUS1, PUS7L, PYGL, PYHIN1, QPCT, QRSL1, RAB11FIP3, RAB11FIP5, RAB18, RAB24, RAB27A, RAB32, RAB33B, RAB37, RABAC1, RABGEF1, RAD17, RAD23A, RALB, RALBP1, RALGDS, RAN, RANBP3, RAPH1, RAPSN, RASD1, RASGRP1, RASSF2, RASSF7, RBCK1, RBM25, RBM38, RBM7, RBP7, RCE1, RCN2, RCSD1, RECK, RER1, RERE, REV1, RFC5, RFFL, RFXANK, RGMA, RGS2, RHEB, RHOBTB1, RHOBTB3, RHOC, RHOT1, RIMS3, RIN1, RIN3, RIOK1, RMI1, RNASEH1, RNASEL, RNF10, RNF126, RNF130, RNF141, RNF149, RNF24, RNF4, RNF40, ROCK2, RORA, RPA2, RPL22, RPL27A, RPL3, RPL30, RPLP2, RPS16, RPS25, RPS29, RPS5, RPUSD2, RPUSD3, RRAGA, RRAGD, RRAS2, RSPRY1, RTN2, RTN3, RUFY1, RUNX3, RXRA, RYR1, S100A10, S100A12, S100A8, SAE1, SAFB, SAMD3, SAMM50, SASH1, SAXO6, SBK1, SCN9A, SCNN1A, SCRN1, SDF4, SDHA, SEC14L1, SEC22C, SELP, SELPLG, SEMA4A, SEMA4D, SENP2, SENP6, SERINC1, SERPINB1, SERPINE2, SERTAD2, SETBP1, SF3A3, SF3B3, SH2D1B, SH2D2A, SH3BP4, SH3BP5L, SIN3A, SIPA1, SIPA1L2, SIRPB1, SIRPG, SIRT4, SKAP1, SKAP2, SLAMF1, SLAMF6, SLBP, SLC12A2, SLC12A6, SLC12A9, SLC22A1, SLC24A3, SLC25A22, SLC25A28, SLC25A3, SLC27A3, SLC2A1, SLC2A4RG, SLC2A8, SLC35F2, SLC35H1, SLC36A1, SLC38A6, SLC40A1, SLC41A3, SLC45A3, SLC45A4, SLC6A6, SLC6A9, SLC9A8, SLK, SLMAP, SLU7, SMAD7, SMARCD3, SMG7, SMPD2, SNAI3, SNAPC2, SNAPC5, SNIP1, SNRK, SNRPB, SNRPB2, SNX1, SNX13, SNX15, SOCS2, SON, SP3, SPAST, SPCS2, SPHK2, SPI1, SPOCK2, SPRY2, SQSTM1, SRF, SRP9, SRPK1, SS18L1, ST3GAL4, ST3GAL6, ST6GALNAC3, ST6GALNAC4, ST8SIA1, ST8SIA4, STAMBP, STAT4, STAT5A, STK3, STK39, STK40, STRN3, STX10, STXBP2, STXBP5, SUCLG1, SUCLG2, SUGT1, SULT1A1, SULT1A2, SUPT4H1, SUPV3L1, SURF1, SUSD1, SVIL, SYK, SYNJ1, SYPL1, SYT11, SYTL2, TACC3, TAF1A, TAF1B, TAPBP, TAPBPL, TBC1D10A, TBC1D14, TBC1D20, TBXAS1, TCFL5, TCIRG1, TCTA, TDP1, TEAD2, TES, TESK2, TGFA, TGFBR3, TGFBRAP1, TGIF1, THBD, THOC5, TIGD5, TIMP2, TIPE1, TJP2, TKT, TLE2, TLE4, TLK1, TLR1, TLR4, TLR5, TLR6, TM2D1, TM2D2, TM7SF2, TM9SF1, TMCC3, TMED10, TMED3, TMED4, TMEM126B, TMEM14A, TMEM17, TMEM41A, TMEM45B, TMEM62, TMEM79, TMEM87A, TMEM88, TMOD3, TMPO, TNFAIP2, TNFAIP8, TNFRSF10B, TNFRSF18, TNFRSF1A, TNIP1, TNIP3, TOB1, TOLLIP, TOMM22, TOMM34, TOPORS, TOR1A, TOR1B, TOR2A, TOX, TP53BP2, TP53I11, TP53I3, TP53INP1, TPM2, TPP2, TRAF1, TRAF3IP3, TRAFD1, TRAK2, TRAPPC6B, TREML2, TRIB1, TRIM21, TRIM24, TRIM25, TRIM4, TRIM56, TRIM6, TRIM68, TRIM7, TRIP12, TRPM4, TRPM6, TSC22D4, TSPAN18, TSPAN3, TSPAN31, TSPAN32, TSPYL1, TSPYL4, TTC16, TTC4, TTF2, TTL, TTLL4, TTN, TUBB, TUBB2A, TUBE1, TXNL4B, TXNRD1, TYROBP, UAP1, UBAP1, UBAP2L, UBE2D4, UBE2J1, UBE2N, UBE2R2, UBE3B, UBE4A, UBE4B, UBIAD1, UNC13D, UPF2, UPK3B, USF2, USP10, USP16, USP8, UST, VAMP3, VAPA, VCP, VDR, VEZT, VHL, VIPR1, VNN1, VPS16, VPS29, VPS37B, VPS4A, WAC, WBP2, WBP4, WDR1, WDR25, WDR4, WIPI1, WSB2, XBP1, XKR6, XKR8, XPO6, XRCC2, XRN1, XYLT2, YES1, YIPF1, YIPF3, YRDC, YWHAQ, ZBTB17, ZC3HAV1, ZCCHC17, ZCCHC8, ZCCHC9, ZDHHC12, ZDHHC13, ZDHHC17, ZDHHC18, ZFAND3, ZFP36L2, ZFP37, ZFP90, ZFYVE27, ZMAT3, ZNF22, ZNF3, ZNF317, ZNF329, ZNF33A, ZNF341, ZNF395, ZNF438, ZNF502, ZNF532, ZNF585A, ZNF598, ZNF615, ZNF627, ZNF669, ZNF671, ZNF682, ZNF683, ZNF692, ZNF74, ZNFX1, ZSWIM1
Column: 8771129.f4.xlsx-heterogeneity-id_exposure; 8771129.f4.xlsx-pleiotropy-id_exposure

Genes (1233): ABCA5, ABCB1, ABCC5, ABCF1, ABHD5, ABHD8, ACAA2, ACADM, ACO1, ACSL1, ACSL5, ACTN1, ACVR1B, ADA, ADAR, ADARB2, ADD3, ADK, ADPGK, ADRB2, AEBP2, AFG3L2, AGA, AGPAT2, AGTPBP1, AHCYL1, AKR1B1, AKR1C4, AKR7A2, ALCAM, ALDH18A1, ALDH3A2, ALDH9A1, ALDOC, ALG9, ALKBH5, ALPK1, ALPL, ANK3, ANKRD9, ANPEP, ANXA11, ANXA2, AP1B1, AP1S1, AP2A2, AP2B1, AP2M1, AP4M1, APBA2, APOBEC3F, APOBEC3G, AQP10, ARF3, ARFGEF1, ARHGAP11A, ARHGAP17, ARHGAP21, ARHGAP26, ARHGAP9, ARHGEF11, ARHGEF18, ARHGEF3, ARID1A, ARL1, ARL16, ARMC6, ARRB2, ASCC1, ASGR2, ASPH, ASTE1, ATF1, ATF5, ATG10, ATG16L2, ATG9A, ATP11B, ATP1B1, ATP6V0A1, ATP6V0B, ATP6V0E1, ATP6V1C1, ATP8B2, ATXN10, AUTS2, AVEN, AXIN2, B3GNT5, BASP1, BAZ1A, BAZ2B, BCAP29, BCAS4, BCL10, BCL2A1, BCL7B, BCL9, BICD2, BLCAP, BLVRA, BMP6, BNIP2, BRD2, BRD7, BRD9, BRI3, BSG, BST1, BTBD1, BTBD10, BTBD6, BTBD7, C1QC, C3, CAB39, CACNA1E, CACNA2D2, CACNB3, CACYBP, CALM1, CAMK2D, CAMTA2, CANT1, CANX, CAPN12, CAPZA2, CARD11, CBL, CBLB, CBLL1, CBS, CBX6, CBY1, CCDC57, CCL28, CCNC, CCND1, CCPG1, CCR7, CCT4, CD160, CD1E, CD200R1, CD247, CD300A, CD3D, CD3G, CD59, CD6, CD69, CD7, CD81, CD83, CD86, CD8A, CD96, CDA, CDC16, CDC34, CDC37, CDC42SE1, CDC50B, CDIPT, CDK9, CDKN1B, CDKN2B, CDKN2D, CDS2, CDV3, CENPB, CEP63, CETP, CFL1, CHD4, CHD7, CHN1, CHRNA10, CIAO1, CIB1, CKAP2, CKAP4, CLCN3, CLDND2, CLEC1A, CLEC4D, CLIC3, CLIC4, CLIP2, CLK4, CLN6, CLTB, CNDP2, CNIH2, CNN3, CNOT2, CNOT3, COL9A2, COLQ, COMT, COPA, COPE, COPS6, COPS7A, COPS8, CORO1C, CORO7, COTL1, COX10, CPA3, CPNE5, CRAT, CRBN, CREB5, CRLF3, CRTAP, CRTC2, CRYZ, CSE1L, CSF1R, CSF3R, CSNK1E, CTDP1, CTH, CTLA4, CTSD, CTSK, CTSO, CTSW, CUL1, CWF19L1, CX3CR1, CXCR4, CXCR6, CXXC5, CYB5R1, CYB5R2, CYB5R4, CYBA, CYFIP2, CYP27A1, CYP4F3, CYTL1, DAAM1, DAP, DAPK1, DBR1, DCK, DCP2, DCTN2, DCTN4, DDHD2, DDIT4, DDX19B, DENND3, DENR, DET1, DEXI, DFFA, DGAT1, DGCR2, DHRS3, DHTKD1, DHX15, DIP2B, DISP1, DMAP1, DNAJA3, DNAJC3, DNAJC5, DNAJC8, DNM2, DNM3, DNMT1, DNTT, DOCK2, DOCK8, DOCK9, DPP7, DPYSL2, DPYSL4, DSC2, DTWD2, DUSP10, DUSP19, DYNC1I2, DYNLL2, DYRK2, E2F3, EAF2, ECHDC2, ECSIT, EDEM1, EDEM3, EEF1A1, EHD1, EI24, EID3, EIF2AK4, EIF4EBP2, EIF4H, ELK4, ELOF1, ELP3, EMP1, ENO1, ENPP4, ENPP5, ENSA, ENTPD1, EOMES, EPHB1, EPHX2, ERCC1, ERCC5, ERGIC2, ETS1, EVI5L, EVL, EXOC1, EXOC6, EXOSC1, EXOSC10, EXOSC2, EXOSC6, F13A1, F2RL3, FAM111A, FAM3B, FAM3C, FAM43A, FAM8A1, FANCE, FASLG, FASN, FASTKD3, FBL, FBLN5, FBXO21, FBXO3, FBXO32, FBXO38, FCAR, FCHO1, FCHO2, FCRL3, FEM1C, FEZ1, FHOD1, FIS1, FKBP11, FLII, FLOT1, FNDC3A, FOLR3, FRY, FSTL4, FUCA2, FURIN, FYN, GAA, GALNT12, GALNT3, GALNT6, GALT, GAPVD1, GATA3, GBA2, GCA, GCH1, GEMIN4, GFOD1, GFRA2, GGA1, GGT1, GHITM, GIMAP1, GIMAP4, GIMAP6, GLCCI1, GLG1, GLO1, GLRX5, GLUD1, GM2A, GMCL1, GMDS, GMIP, GMPR2, GNA13, GNAI3, GNB2, GNB4, GNG11, GNLY, GNMT, GNPDA1, GNPDA2, GOLGA1, GORASP1, GORASP2, GP6, GPBP1, GPR162, GPR18, GPR68, GRINA, GRK6, GTF2H3, GTF3C5, GTPBP3, GTPBP4, GZMA, GZMB, GZMH, GZMK, GZMM, HAL, HARS2, HBZ, HEATR1, HECTD1, HECW2, HERC4, HGD, HIBADH, HIC2, HIF1AN, HIGD2A, HLA-DMA, HLA-DMB, HLA-DPA1, HLA-DPB1, HLA-DQA1, HLA-DQB1, HLA-DRA, HLA-F, HMG20A, HMGN1, HMGN4, HOXB2, HOXB4, HOXC4, HPS3, HPS6, HSD17B12, HSD3B7, HSDL2, HSF2, HSPA5, HTATIP2, ICA1, ICAM2, ICMT, ICOS, ID2, IDH3B, IDI1, IER5, IFRD1, IFT38, IGF2BP3, IGSF6, IK, IKBKB, IKZF3, IL12RB1, IL21R, IL23R, IL2RA, IL2RB, IL32, IL4R, ING2, ING3, INPP4B, INPP5A, INVS, IQCK, IQSEC1, IRAK2, ITCH, ITGAX, ITGB3, ITGB7, ITPK1, ITPR3, IVNS1ABP, JAK2, KBTBD3, KBTBD7, KCNA3, KCNE3, KCNJ15, KCNK6, KCTD2, KIAA0513, KIAA0753, KIDINS220, KIF1B, KIF27, KIF5C, KIFAP3, KLF10, KLHDC8B, KLHL22, KLHL3, KLRB1, KLRD1, KLRF1, KLRG1, KPNA4, KPNA6, KRIT1, LAG3, LAIR2, LAPTM5, LAT2, LBH, LBR, LCMT1, LDHA, LDLRAP1, LEFTY1, LEMD2, LETMD1, LFNG, LGR6, LHFPL2, LILRA5, LIMS2, LIN7A, LIPT1, LITAF, LLGL1, LOXL4, LPGAT1, LPIN1, LPXN, LRFN3, LRIG1, LRRC8A, LRRFIP1, LRRK2, LSM10, LSM2, LSP1, LST1, LTA, LTB, LUZP1, LY9, LY96, LYAR, LYPLA2, LYST, M6PR, MAF1, MAFF, MAK, MAN1C1, MAN2A2, MAN2B1, MAN2B2, MAP1LC3A, MAP1LC3B, MAP2K4, MAP3K11, MAP3K12, MAP3K2, MAP3K8, MAP4K4, MAPK7, MAPK8IP1, MAPKAPK2, MAPRE1, MARK2, MAT2B, MATK, MBD6, MBNL1, MBOAT1, MBOAT2, MCM3, MCOLN1, MCOLN2, MCPH1, MEFV, MEGF9, METTL9, MFGE8, MFN2, MGAM, MGAT2, MGRN1, MICAL1, MICAL2, MIF4GD, MKLN1, MKNK1, MKRN3, MLF2, MMD, MOAP1, MOCS2, MON1B, MRPL19, MRPL37, MRPS30, MRPS6, MS4A2, MS4A7, MSH3, MTA2, MTF1, MTFMT, MTMR3, MTMR4, MTO1, MTPN, MTSS1, MVP, MXD1, MYO1E, MYO1F, MYO5A, MYO9B, NAALADL1, NARF, NAT10, NBN, NBPF3, NCALD, NCF2, NCK1, NCOA7, NCR1, NDEL1, NDRG1, NDST2, NDUFA12, NEDD1, NELL2, NEU1, NFE2L2, NFE2L3, NFIB, NFKB1, NFKBIE, NFRKB, NFYA, NIN, NIP7, NIPSNAP1, NKG7, NLRP1, NME7, NMUR1, NOL8, NPC1, NPL, NPLOC4, NR1H3, NRBP1, NRGN, NSUN4, NT5C, NT5C2, NT5M, NUCB1, NUMB, NUP107, NUP214, NUP35, NUP54, NUP62, NUP88, NXT1, OCIAD2, ODC1, OGFR, OGG1, OPN3, OS9, OSBPL11, OSBPL2, OSBPL5, OSBPL8, OSCAR, P2RX1, PACSIN1, PAFAH2, PAICS, PAK1, PAK4, PAN3, PANX2, PAPOLA, PARG, PARP1, PARP6, PARVB, PARVG, PAXIP1, PCCA, PCMTD1, PCNP, PCTP, PDCD6, PDE5A, PDE8A, PDE9A, PDGFA, PDHB, PDLIM7, PDZD8, PEA15, PELI2, PEPD, PEX16, PEX5, PEX7, PFKFB2, PFKFB3, PGD, PGS1, PHACTR2, PHACTR4, PHC2, PHF11, PHF2, PHF20L1, PHF21A, PHIP, PHTF1, PIGC, PIK3R1, PILRA, PINK1, PIP5K1B, PJA2, PLAA, PLAC8, PLAU, PLCB2, PLCH2, PLD3, PLEKHA3, PLEKHO1, PLXDC2, PMM1, PMM2, PMPCB, PNPLA8, PNPO, PODN, POGK, POLA2, POLE3, POLM, POLR2A, POM121, PPARG, PPFIA1, PPIA, PPIF, PPIG, PPIL2, PPIL3, PPM1G, PPM1M, PPP1R16B, PPP1R3D, PPP2R2B, PPP2R5A, PPP2R5E, PPP3R1, PPP4R1, PRAM1, PRCP, PRDM4, PRDX3, PRDX5, PREX1, PRKCH, PRKCQ, PRKD2, PRMT5, PRNP, PROS1, PRPF4, PRPSAP1, PRR13, PSENEN, PSMB7, PSMD13, PSPC1, PTCD2, PTGDR, PTGDS, PTGER2, PTGFRN, PTGS1, PTK2B, PTP4A1, PTPN4, PTPRCAP, PTPRE, PTPRM, PUM1, PURB, PUS1, PUS7L, PYGL, PYHIN1, QPCT, QRSL1, RAB11FIP3, RAB11FIP5, RAB18, RAB24, RAB27A, RAB32, RAB33B, RAB37, RABAC1, RABGEF1, RAD17, RAD23A, RALB, RALBP1, RALGDS, RAN, RANBP3, RAPH1, RAPSN, RASD1, RASGRP1, RASSF2, RASSF7, RBCK1, RBM25, RBM38, RBM7, RBP7, RCE1, RCN2, RCSD1, RECK, RER1, RERE, REV1, RFC5, RFFL, RFXANK, RGMA, RGS2, RHEB, RHOBTB1, RHOBTB3, RHOC, RHOT1, RIMS3, RIN1, RIN3, RIOK1, RMI1, RNASEH1, RNASEL, RNF10, RNF126, RNF130, RNF141, RNF149, RNF24, RNF4, RNF40, ROCK2, RORA, RPA2, RPL22, RPL27A, RPL3, RPL30, RPLP2, RPS16, RPS25, RPS29, RPS5, RPUSD2, RPUSD3, RRAGA, RRAGD, RRAS2, RSPRY1, RTN2, RTN3, RUFY1, RUNX3, RXRA, RYR1, S100A10, S100A12, S100A8, SAE1, SAFB, SAMD3, SAMM50, SASH1, SAXO6, SBK1, SCN9A, SCNN1A, SCRN1, SDF4, SDHA, SEC14L1, SEC22C, SELP, SELPLG, SEMA4A, SEMA4D, SENP2, SENP6, SERINC1, SERPINB1, SERPINE2, SERTAD2, SETBP1, SF3A3, SF3B3, SH2D1B, SH2D2A, SH3BP4, SH3BP5L, SIN3A, SIPA1, SIPA1L2, SIRPB1, SIRPG, SIRT4, SKAP1, SKAP2, SLAMF1, SLAMF6, SLBP, SLC12A2, SLC12A6, SLC12A9, SLC22A1, SLC24A3, SLC25A22, SLC25A28, SLC25A3, SLC27A3, SLC2A1, SLC2A4RG, SLC2A8, SLC35F2, SLC35H1, SLC36A1, SLC38A6, SLC40A1, SLC41A3, SLC45A3, SLC45A4, SLC6A6, SLC6A9, SLC9A8, SLK, SLMAP, SLU7, SMAD7, SMARCD3, SMG7, SMPD2, SNAI3, SNAPC2, SNAPC5, SNIP1, SNRK, SNRPB, SNRPB2, SNX1, SNX13, SNX15, SOCS2, SON, SP3, SPAST, SPCS2, SPHK2, SPI1, SPOCK2, SPRY2, SQSTM1, SRF, SRP9, SRPK1, SS18L1, ST3GAL4, ST3GAL6, ST6GALNAC3, ST6GALNAC4, ST8SIA1, ST8SIA4, STAMBP, STAT4, STAT5A, STK3, STK39, STK40, STRN3, STX10, STXBP2, STXBP5, SUCLG1, SUCLG2, SUGT1, SULT1A1, SULT1A2, SUPT4H1, SUPV3L1, SURF1, SUSD1, SVIL, SYK, SYNJ1, SYPL1, SYT11, SYTL2, TACC3, TAF1A, TAF1B, TAPBP, TAPBPL, TARP, TBC1D10A, TBC1D14, TBC1D20, TBC1D7, TBXAS1, TCFL5, TCIRG1, TCTA, TDP1, TEAD2, TES, TESK2, TGFA, TGFBR3, TGFBRAP1, TGIF1, THBD, THOC5, TIGD5, TIMP2, TIPE1, TJP2, TKT, TLE2, TLE4, TLK1, TLR1, TLR4, TLR5, TLR6, TM2D1, TM2D2, TM7SF2, TM9SF1, TMCC3, TMED10, TMED3, TMED4, TMEM126B, TMEM14A, TMEM17, TMEM41A, TMEM45B, TMEM62, TMEM79, TMEM87A, TMEM88, TMOD3, TMPO, TNFAIP2, TNFAIP8, TNFRSF10B, TNFRSF18, TNFRSF1A, TNIP1, TNIP3, TOB1, TOLLIP, TOMM22, TOMM34, TOPORS, TOR1A, TOR1B, TOR2A, TOX, TP53BP2, TP53I11, TP53I3, TP53INP1, TPM2, TPP2, TRAF1, TRAF3IP3, TRAFD1, TRAK2, TRAPPC6B, TREML2, TRIB1, TRIM21, TRIM24, TRIM25, TRIM4, TRIM56, TRIM6, TRIM68, TRIM7, TRIP12, TRPM4, TRPM6, TSC22D4, TSPAN18, TSPAN3, TSPAN31, TSPAN32, TSPYL1, TSPYL4, TTC16, TTC4, TTF2, TTL, TTLL4, TTN, TUBB, TUBB2A, TUBE1, TXNL4B, TXNRD1, TYROBP, UAP1, UBAP1, UBAP2L, UBE2D4, UBE2J1, UBE2N, UBE2R2, UBE3B, UBE4A, UBE4B, UBIAD1, UNC13D, UPF2, UPK3B, USF2, USP10, USP16, USP8, UST, VAMP3, VAPA, VCP, VDR, VEZT, VHL, VIPR1, VNN1, VPS16, VPS29, VPS37B, VPS4A, WAC, WBP2, WBP4, WDR1, WDR25, WDR4, WIPI1, WSB2, XBP1, XKR6, XKR8, XPO6, XRCC2, XRN1, XYLT2, YES1, YIPF1, YIPF3, YRDC, YWHAQ, ZBTB17, ZC3HAV1, ZCCHC17, ZCCHC8, ZCCHC9, ZDHHC12, ZDHHC13, ZDHHC17, ZDHHC18, ZFAND3, ZFP36L2, ZFP37, ZFP90, ZFYVE27, ZMAT3, ZNF22, ZNF3, ZNF317, ZNF329, ZNF33A, ZNF341, ZNF395, ZNF438, ZNF502, ZNF532, ZNF585A, ZNF598, ZNF615, ZNF627, ZNF669, ZNF671, ZNF682, ZNF683, ZNF692, ZNF74, ZNFX1, ZSWIM1
Column: 8771129.f4.xlsx-heterogeneity-exposure; 8771129.f4.xlsx-pleiotropy-exposure

Genes (40): ALDH9A1, CDC37, CEP63, COL9A2, CORO1C, CTH, CYP4F3, DPYSL4, EIF4H, EXOC6, FRY, FUCA2, GOLGA1, GPBP1, IRAK2, MRPS30, NBPF3, NME7, OGG1, PAICS, PDZD8, PMM2, POM121, PPIF, PRDX3, PRPF4, RAPH1, RIOK1, SEC14L1, SENP2, SNAPC5, SNX15, ST6GALNAC4, SYPL1, THBD, TTC16, USP16, WDR25, ZCCHC9, ZNF74
Column: 8771129.f5.xlsx-附表5-交集基因-Gene; 8771129.f6.xlsx-整理后-Gene; 8771129.f6.xlsx-整理后-Probe; 8771129.f6.xlsx-原始数据-probeID; 8771129.f6.xlsx-原始数据-Gene

Paper: PMC12356670 (part 3 of 3)
